Paper: PMC8628860
Gene lists read by software from the paper's tables and supplementary files (Rummagene). Names were converted to human gene symbols, whatever the organism studied; row order is not kept.

Column: v1.xml--Antigen
Genes (5): KRT7, NCAM1, CTLA4, INSM1, CD8A
